Source: Rummagene, which extracts columns of genes from supplementary tables. Genes are given as human symbols even where the study used another organism, and not in the table's order.

Genes (11): AKR1D1, CRHR1, DUSP1, FKBP5, HSD11B1, MC2R, NR3C1, POMC, SRD5A1, TNF, TSC22D3
Column: 13148_2024_1640_MOESM1_ESM.docx-2-Gene_name; 13148_2024_1640_MOESM1_ESM.docx-3-Gene_name; 13148_2024_1640_MOESM1_ESM.docx-4-Gene_name

Paper: PMC10893716
